Paper: PMC6816034
Source: Rummagene, which extracts columns of genes from supplementary tables. Genes are given as human symbols even where the study used another organism, and not in the table's order.

Column: fgene-10-00930.nxml--Cancer_type
Caption: The five most frequent hubs among patients from each cancer type are listed in **Table 2**  List of the five most frequent hubs, their incidence in patients for each cancer type, and their respective cancer hallmarkSTADMYH9YWHAZFN1HSPA5LUADHSP90AB1ACTBLUSCTP63NPM1LIHCHSPB1KIRCRPL10VCAM1KIRPLRRK2BRCAESR1THCAFLNAPRADNDRG1
Genes (15): ACTB, ESR1, FLNA, FN1, HSP90AB1, HSPA5, HSPB1, LRRK2, MYH9, NDRG1, NPM1, RPL10, TP63, VCAM1, YWHAZ

Column: Table_8.xls-All-Target_Genesymbol
Caption: for each patient and their respective connection number in each subnetwork are given in **Supplementary Table 8**  Click here for additional data file
Genes (272): A2M, ABL1, ACTB, ACTR2, AHNAK, AKT1, ALB, ALDOA, ANXA1, AP2M1, APOA1, APP, ARRB2, ATF2, ATF3, ATF4, ATP13A2, ATP5PB, ATP6AP2, ATP6V1A, B2M, BAG6, BAIAP2, BCAR1, BHLHE40, C1QA, C4A, CAMKK2, CANX, CAPZA2, CBR1, CBX1, CBX3, CBX5, CCNC, CD44, CD74, CD81, CD9, CDC37, CDC42, CDH1, CDKN1A, CEBPA, CFTR, CHD3, CKAP5, CLTC, CLU, COPS6, CREB3L1, CSNK2A1, CSNK2B, CTNNB1, DAZAP2, DBN1, DCTN1, DDB1, DDX17, DDX41, DDX5, DDX56, DNM1, DUSP16, DYNC1H1, DYNLL1, E2F3, EEF1A1, EEF1D, EEF1G, EGFR, EGLN3, EIF3H, EIF4A2, EIF4A3, EIF4G1, EP300, ERBB2, ERBB3, ERG28, ESR1, ESR2, EWSR1, FAM20C, FBN1, FGA, FHL2, FLNA, FLT1, FN1, FOS, FOXA1, FOXM1, FOXQ1, GABARAP, GABARAPL1, GABARAPL2, GAPDH, GBA1, GNAS, GRB2, H2AX, HDAC1, HDGF, HIF1A, HIF1AN, HMGA1, HNRNPA1, HNRNPD, HNRNPK, HNRNPU, HP, HSF1, HSP90AA1, HSP90AB1, HSP90B1, HSPA5, HSPB1, HTT, IFI16, IFIT3, IFT172, IFT20, IGF2BP1, IKBKG, ILF2, ILK, IQGAP1, IRAK1, ITGB1, JUN, KPNA2, KRT18, LASP1, LIMA1, LOX, LRRK2, MAP1LC3A, MAP1LC3B, MAPK1, MAPK13, MAPK6, MATR3, MCM7, MDM2, MET, MME, MYC, MYH9, MYO18A, MYO1C, NAP1L1, NCOA6, NCSTN, NDRG1, NDUFA6, NDUFA9, NEDD8, NFKB1, NIPSNAP1, NOP56, NOTCH1, NPM1, NUCLEOLIN, NXF1, OCRL, OPTN, OTUB1, PA2G4, PAK1, PARP1, PCM1, PCNA, PCOLCE, PDIA3, PDLIM7, PKM, PPP1CA, PPP1CB, PPP1CC, PPP2R1A, PPP2R1B, PRDX1, PRDX4, PRKAA1, PRKAR1A, PSMA1, PSMA6, PSMA7, PTBP3, PTK2, PTN, PTPRC, PUF60, RAB5C, RAB7A, RAC1, RACK1, RARA, RBM8A, RBPMS, REEP6, RPL10, RPLP1, RPS11, RPS13, RPS14, RTN4, SCLT1, SDC1, SDC2, SDCBP, SEC16A, SEC62, SF1, SF3A2, SH3KBP1, SHC1, SLC25A5, SMAD2, SMAD3, SMC1A, SND1, SOD1, SOD2, SORT1, SQSTM1, SRC, SRPK2, STAT1, STAT3, STAU1, STK4, STOM, SUN2, SYNPO, TAP1, TCF4, TF, TFG, TGM2, TJP1, TK1, TLE5, TMED10, TMED9, TOP1, TP53, TP63, TSNAX, TUBA1A, UBA5, UBC, UBQLN1, UGGT1, UPF1, VAC14, VAPA, VCL, VEGFA, VIM, XBP1, XRCC5, XRCC6, YAP1, YBX1, YWHAB, YWHAE, YWHAG, YWHAH, YWHAQ, YWHAZ

Column: Table_8.xls-STAD-Target_Genesymbol; Table_8.xls-STAD-Target_Genesymbol_1
Caption: for each patient and their respective connection number in each subnetwork are given in **Supplementary Table 8**  Click here for additional data file
Genes (66): A2M, ABL1, ACTB, ACTR2, APP, B2M, BCAR1, CANX, CBX5, CDH1, CSNK2B, CTNNB1, EEF1D, EGFR, ERBB2, ERBB3, FLNA, FN1, FOS, GABARAP, H2AX, HDGF, HNRNPD, HNRNPU, HSP90AA1, HSP90AB1, HSPA5, HSPB1, IFI16, ILK, IQGAP1, IRAK1, JUN, LIMA1, MAPK6, MCM7, MYC, MYH9, MYO18A, MYO1C, NDRG1, NOTCH1, NPM1, NUCLEOLIN, PCNA, PDIA3, PDLIM7, PPP1CA, PPP1CB, PRKAA1, PTBP3, RPL10, RPS11, STAT1, SYNPO, TAP1, TGM2, TP53, TUBA1A, VCAM1, VIM, YBX1, YWHAB, YWHAE, YWHAG, YWHAZ

Column: Table_8.xls-LUAD-Target_Genesymbol; Table_8.xls-LUAD-Target_Genesymbol_1
Caption: for each patient and their respective connection number in each subnetwork are given in **Supplementary Table 8**  Click here for additional data file
Genes (87): A2M, ACTB, ACTR2, APP, BAG6, BCAR1, CANX, CAPZA2, CBX1, CBX3, CBX5, CDC42, CDH1, CKAP5, CTNNB1, DBN1, DDX17, E2F3, EEF1D, EEF1G, EGFR, ERBB2, ERBB3, ESR1, FHL2, FLNA, FN1, GABARAP, HDAC1, HDGF, HMGA1, HNRNPA1, HNRNPD, HNRNPU, HSP90AA1, HSP90AB1, HSPA5, HSPB1, IFI16, ILF2, IQGAP1, IRAK1, JUN, KPNA2, LIMA1, LRRK2, MAPK13, MATR3, MCM7, MDM2, MYC, MYH9, NCSTN, NDRG1, NIPSNAP1, NOP56, NPM1, PA2G4, PARP1, PDIA3, PPP1CA, PPP1CB, PRDX1, PRDX4, PRKAA1, PTBP3, PTK2, RACK1, RPL10, RPS11, SEC16A, SHC1, SMAD3, SQSTM1, TAP1, TMED10, TOP1, TP63, TUBA1A, UBC, VAPA, VCAM1, YBX1, YWHAG, YWHAH, YWHAQ, YWHAZ

Column: Table_8.xls-LUSC-Target_Genesymbol; Table_8.xls-LUSC-Target_Genesymbol_1
Caption: for each patient and their respective connection number in each subnetwork are given in **Supplementary Table 8**  Click here for additional data file
Genes (78): A2M, ACTB, ACTR2, APP, ATP6AP2, CAPZA2, CBX5, CDH1, CHD3, E2F3, EEF1G, EGFR, EIF4A2, EIF4A3, EIF4G1, EP300, ERBB2, FLNA, FN1, GABARAP, GABARAPL1, HDGF, HIF1AN, HNRNPA1, HNRNPD, HNRNPU, HSF1, HSP90AA1, HSP90AB1, HSPA5, HSPB1, HTT, IFI16, IGF2BP1, IQGAP1, IRAK1, JUN, LIMA1, MAPK6, MATR3, MCM7, MDM2, MME, MYC, MYH9, NDRG1, NFKB1, NOP56, NOTCH1, NPM1, OTUB1, PA2G4, PCNA, PDIA3, PPP1CA, PPP1CB, PPP1CC, PTBP3, PTN, RAB7A, RIPK4, RPL10, RPS11, SHC1, SMAD2, SMAD3, SMC1A, TP53, TP63, TUBA1A, UBA5, UBC, VCAM1, XRCC6, YBX1, YWHAG, YWHAQ, YWHAZ

Column: Table_8.xls-LIHC-Target_Genesymbol; Table_8.xls-LIHC-Target_Genesymbol_1
Caption: for each patient and their respective connection number in each subnetwork are given in **Supplementary Table 8**  Click here for additional data file
Genes (117): A2M, ABL1, ACTB, AKT1, ALB, APOA1, APP, ATP5PB, ATP6AP2, BAG6, BCAR1, C1QA, CANX, CAPZA2, CBR1, CCNC, CDC37, CDH1, CEBPA, CFTR, CLTC, CTNNB1, DBN1, DDX17, EEF1D, EGFR, EIF4A2, ERBB2, ERBB3, ERG28, FGA, FLNA, FN1, FOXM1, GABARAP, GABARAPL1, GAPDH, GBA1, GNAS, GRB2, HDGF, HNRNPA1, HNRNPU, HP, HSP90AA1, HSP90AB1, HSP90B1, HSPA5, HSPB1, HTT, IKBKG, ILK, IRAK1, JUN, MAPK6, MATR3, MCM7, MDM2, MME, MYC, MYH9, MYO18A, MYO1C, NCSTN, NDRG1, NDUFA6, NDUFA9, NEDD8, NOP56, NPM1, OPTN, PCNA, PDIA3, PPP1CA, PPP2R1A, PPP2R1B, PSMA6, PSMA7, PUF60, RAB7A, RACK1, REEP6, RPL10, RPS11, SDC1, SDC2, SEC62, SLC25A5, SMAD2, SMAD3, SND1, SOD1, SORT1, SQSTM1, SRC, STAT1, STAU1, SUN2, SYNPO, TF, TFG, TK1, TUBA1A, UBC, UBQLN1, UGGT1, VAPA, VCAM1, VIM, XBP1, XRCC5, YAP1, YBX1, YWHAB, YWHAG, YWHAH, YWHAZ

Column: Table_8.xls-KIRC-Target_Genesymbol; Table_8.xls-KIRC-Target_Genesymbol_1
Caption: for each patient and their respective connection number in each subnetwork are given in **Supplementary Table 8**  Click here for additional data file
Genes (79): A2M, ACTB, APP, B2M, CANX, CAPZA2, CD81, CFTR, CLTC, DBN1, DCTN1, DDX41, EEF1G, EGFR, EGLN3, ERBB2, ERBB3, ESR2, FAM20C, FLNA, FN1, FOS, GABARAP, GABARAPL1, GRB2, HDGF, HNRNPU, HSP90AA1, HSP90AB1, HSPA5, HSPB1, IFI16, IFT172, IFT20, IGF2BP1, ILK, IQGAP1, JUN, KSR1, LIMA1, LRRK2, MAP1LC3A, MATR3, MDM2, MET, MME, MYC, MYH9, MYO18A, NDRG1, NFKB1, NPM1, OPTN, PA2G4, PDIA3, PPP1CB, PPP1CC, PSMA1, RPL10, RPS11, SCLT1, SH3KBP1, SQSTM1, STAT1, STAT3, STK4, SUN2, SYNPO, TAP1, TJP1, TSNAX, TUBA1A, UBC, VCAM1, VEGFA, VIM, YBX1, YWHAH, YWHAZ

Column: Table_8.xls-KIRP-Target_Genesymbol; Table_8.xls-KIRP-Target_Genesymbol_1
Caption: for each patient and their respective connection number in each subnetwork are given in **Supplementary Table 8**  Click here for additional data file
Genes (71): ABL1, ACTB, APP, ARRB2, ATP6V1A, BCAR1, CAPZA2, CBX5, CFTR, CLTC, CLU, DBN1, DCTN1, DDX56, DNM1, EGFR, ERBB2, ERBB3, FLNA, FN1, GABARAP, GABARAPL1, GABARAPL2, GAPDH, GRB2, H2AX, HNRNPU, HSP90AA1, HSP90AB1, HSPA5, HSPB1, HTT, IFI16, IQGAP1, JUN, LIMA1, LRRK2, MAP1LC3B, MCM7, MDM2, MET, MME, MYC, MYH9, MYO1C, NDRG1, NPM1, PA2G4, PPP1CA, PPP1CB, PTBP3, RAB5C, RAB7A, RBPMS, RPL10, RPS11, SLC25A5, SQSTM1, STOM, SYNPO, TUBA1A, UBC, VAC14, VAPA, VCAM1, VIM, YBX1, YWHAB, YWHAG, YWHAH, YWHAZ

Column: Table_8.xls-BRCA-Target_Genesymbol; Table_8.xls-BRCA-Target_Genesymbol_1
Caption: for each patient and their respective connection number in each subnetwork are given in **Supplementary Table 8**  Click here for additional data file
Genes (104): A2M, ACTB, ACTR2, AKT1, APP, ATF2, ATP13A2, ATP6AP2, ATP6V1A, B2M, C4A, CANX, CBX3, CBX5, CD74, CD81, CDC42, CDH1, CLTC, CREB3L1, CSNK2A1, CTNNB1, DAZAP2, DBN1, DYNLL1, EEF1D, EEF1G, EGFR, EGLN3, EIF4A3, ERBB2, ERBB3, ESR1, FBN1, FLNA, FN1, FOS, FOXA1, GABARAP, GBA1, GRB2, HDAC1, HDGF, HNRNPA1, HNRNPU, HSP90AA1, HSP90AB1, HSPA5, HSPB1, IFI16, IFIT3, ILK, IQGAP1, IRAK1, KRT18, LIMA1, LOX, MAPK13, MAPK6, MATR3, MYC, MYH9, MYO18A, MYO1C, NCSTN, NDRG1, NFKB1, NPM1, PCM1, PCNA, PCOLCE, PDIA3, PKM, PPP1CA, PPP1CB, PPP1CC, PPP2R1A, PTBP3, RAC1, RARA, RBM8A, RPL10, RPS11, RTN4, SQSTM1, SRPK2, STAT1, STAU1, TAP1, TCF4, TGM2, TMED10, TMED9, TOP1, TP53, TUBA1A, UBC, UBQLN1, VAPA, VCAM1, VIM, YBX1, YWHAB, YWHAZ

Column: Table_8.xls-THCA-Target_Genesymbol; Table_8.xls-THCA-Target_Genesymbol_1
Caption: for each patient and their respective connection number in each subnetwork are given in **Supplementary Table 8**  Click here for additional data file
Genes (94): A2M, ACTB, AKT1, ALDOA, ANXA1, AP2M1, APP, ATF4, ATP6V1A, BAG6, BHLHE40, CANX, CD44, CD9, CDH1, CDKN1A, CHD3, CLTC, COPS6, CTNNB1, DBN1, DDB1, DYNC1H1, EEF1A1, EEF1D, EEF1G, EIF4A2, EIF4G1, ERBB2, ERBB3, ESR1, FLNA, FLT1, FN1, FOXQ1, GABARAP, GAPDH, HDAC1, HDGF, HIF1A, HMGA1, HNRNPA1, HNRNPD, HNRNPK, HNRNPU, HSP90AA1, HSP90AB1, HSPA5, HSPB1, HTT, IQGAP1, ITGB1, JUN, LASP1, LRRK2, MAPK1, MDM2, MET, MYH9, MYO1C, NAP1L1, NCOA6, NPM1, NUCLEOLIN, NXF1, OCRL, PAK1, PDIA3, PKM, PPP1CA, PPP1CB, PRKAR1A, PTPRC, RAC1, RACK1, RPL10, RPS11, SDC2, SDCBP, SLC25A5, SQSTM1, STAT3, SUN2, SYNPO, TLE5, TUBA1A, UBC, VCL, VEGFA, VIM, YAP1, YBX1, YWHAB, YWHAZ

Column: Table_8.xls-PRAD-Target_Genesymbol
Caption: for each patient and their respective connection number in each subnetwork are given in **Supplementary Table 8**  Click here for additional data file
Genes (74): A2M, ABL1, ACTB, AHNAK, AKT1, APP, ATF3, BAIAP2, CAMKK2, CANX, CDH1, CHD3, CLTC, CREB3L1, DDX17, DDX5, DUSP16, EEF1A1, EEF1G, EIF3H, EIF4G1, EP300, ERBB2, ERBB3, EWSR1, FLNA, FN1, FOS, GABARAP, HDAC1, HNRNPA1, HNRNPU, HSP90AA1, HSP90AB1, HSPA5, IQGAP1, IRAK1, JUN, MATR3, MME, MYC, MYH9, NDRG1, NPM1, NUCLEOLIN, PA2G4, PDIA3, PPP1CA, PPP1CB, PPP2R1A, PRDX4, RACK1, RPL10, RPLP1, RPS11, RPS13, RPS14, SEC16A, SF1, SF3A2, SOD2, STAT1, STAT3, SUN2, SYNPO, TMED10, TMED9, UBC, UPF1, VIM, YBX1, YWHAG, YWHAQ, YWHAZ

Column: Table_8.xls-PRAD-Target_Genesymbol_1
Caption: for each patient and their respective connection number in each subnetwork are given in **Supplementary Table 8**  Click here for additional data file
Genes (82): A2M, ABL1, ACTB, AHNAK, AKT1, APP, ATF3, BAIAP2, CAMKK2, CANX, CDC5L, CDH1, CHD3, CLTC, CREB3L1, DDX17, DDX5, DUSP16, EEF1A1, EEF1G, EIF3H, EIF4G1, EP300, ERBB2, ERBB3, EWSR1, FLNA, FN1, FOS, GABARAP, GABARAPL1, GABARAPL2, GRB2, HDAC1, HNRNPA1, HNRNPU, HSCB, HSP90AA1, HSP90AB1, HSPA5, IQGAP1, IRAK1, JUN, MATR3, MME, MYC, MYH9, NDRG1, NPM1, NUCLEOLIN, PA2G4, PDIA3, PLEKHA7, PPP1CA, PPP1CB, PPP2R1A, PRDX4, RACK1, RPL10, RPLP1, RPS11, RPS13, RPS14, SEC16A, SF1, SF3A2, SNW1, SOD2, STAT1, STAT3, SUN2, SYNPO, TMED10, TMED9, UBC, UPF1, VCAM1, VIM, YBX1, YWHAG, YWHAQ, YWHAZ
